Paper: PMC7722341
Gene lists read by software from the paper's tables and supplementary files (Rummagene). Names were converted to human gene symbols, whatever the organism studied; row order is not kept.

Column: 13059_2020_2199_MOESM6_ESM.ods-Sheet1-RBP
Caption: 24 proteins which function in splicing or exhibit other regulatory roles (see Additional File **6**)  Additional file 6: Table S5. Enrichment RBP binding. Binding sites of proteins enriched in nimtRNA sequences
Genes (25): ZC3H11A, RBM5, SAFB2, RBM22, KHDRBS1, DHX30, HNRNPL, NSUN2, G3BP1, HNRNPU, DDX52, EIF3D, ILF3, CSTF2T, QKI, UCHL5, HNRNPA1, TAF15, EXOSC5, DDX6, HNRNPC, PUS1, FASTKD2, DROSHA, HLTF
